Source: Rummagene, which extracts columns of genes from supplementary tables. Genes are given as human symbols even where the study used another organism, and not in the table's order.

Genes (8): ATP5PF F10 F2 F3 F5 F7 F8 F9
Column: v1.xml-Table_2-Family

Paper: PMC7409973
